Paper: PMC12705444
Source: Rummagene, which extracts columns of genes from supplementary tables. Genes are given as human symbols even where the study used another organism, and not in the table's order.

Column: 43587_2025_1002_MOESM2_ESM.xlsx-Senescence-associated_transcrip-iEzh2-_-_vs_Control_MuSCs_Uninjured
Genes (73): TNFRSF1A ANG CXCL10 CCL7 ETS2 PLAU CCL8 CTNNB1 AREG C3 FAS VEGFA ICAM3 PLAUR TP53 CXCL1 JUN LMNB1 CXCL12 PTBP1 VGF TIMP2 FGF2 BMP6 GMFG CDKN1B EGFR BMP2 IGFBP6 MMP14 IL6 MMP2 HMGB1 CXCL16 ANGPT1 TNFRSF1B FGF1 CCL2 GDF15 VEGFC DKK1 PECAM1 SPP1 GLB1 CXCL2 BEX3 FGF7 EDN1 PLAT CDKN2A MMP3 SEMA3F SERPINE1 CXCL3 GEM ESM1 CDKN2D MYC IGF1 CXCR2 IGFBP4 HGF ICAM1 AXL TAF1 PGF ANGPTL4 ACVR1B TNF EREG PIGF CDKN1A CXCL9
